Paper: PMC5833385
Gene lists read by software from the paper's tables and supplementary files (Rummagene). Names were converted to human gene symbols, whatever the organism studied; row order is not kept.

Column: 41419_2017_Article_129.nxml--Names
Caption: review the relationships between m6A and cancer in line with different cancer types (Table **2**)  m6A regulators are associated with cancerMETTL3METTL14FTO, METTL3FTO, METTL3, or METTL14FTOALKBH5YTHDF2
Genes (14): ALKBH5, EIF3A, FTO, HNRNPA2B1, HNRNPC, METTL14, METTL16, METTL3, VIRMA, WTAP, YTHDC1, YTHDF1, YTHDF2, YTHDF3

Column: 41419_2017_Article_129.nxml--m6A_regulator
Genes (5): ALKBH5, FTO, METTL14, METTL3, YTHDF2
